Paper: PMC12089162
Gene lists read by software from the paper's tables and supplementary files (Rummagene). Names were converted to human gene symbols, whatever the organism studied; row order is not kept.

Column: 774_2025_1579_MOESM1_ESM.docx-0-Gene
Genes (60): ARHGAP25, AXIN1, BTBD16, CCDC170, CCDC34, CEP112, CKAP5, CPED1, CSF1, CSRNP3, DGKD, DLX5, DNM3, EN1, ESR1, FGFRL1, FMN2, FOXL1, FUBP3, FZD7, GRB10, IQCH, JAG1, JAZF1, LEKR1, LRP5, NR1H3, PDHX, PKDCC, PSMD13, RERE, RPS6KA5, RSPO3, RUNX1, SEM1, SFRP4, SLC30A10, SLC8A1, SMARCD3, SMG6, SOST, SOX6, SP7, SPP1, SPTBN1, SRP19, SUPT3H, TCF7L1, TMEM135, TNFRSF11A, TNFSF11, TOM1L2, TUBA1C, UBTF, WLS, WNT1, WNT16, WNT5B, ZBTB40, ZKSCAN5

Column: 774_2025_1579_MOESM1_ESM.docx-1-Gene
Genes (21): ANK2, BNIP1, CASZ1, DAB1, EDNRA, FGA, FGF1, FGG, HIC1, JPH3, LRCH1, MMP13, PITX2, PMF1, SMARCA4, STN1, TTBK1, TWIST1, WNT2B, ZFHX3, ZNF474
